Gene lists read by software from the paper's tables and supplementary files (Rummagene). Names were converted to human gene symbols, whatever the organism studied; row order is not kept.

Genes (10): FABP1 FABP12 FABP2 FABP3 FABP4 FABP5 FABP6 FABP7 FABP9 PMP2
Column: JCMM-28-e17703.nxml-TABLE_1-Systematic_name; JCMM-28-e17703-s001.docx-0-Fabp_type

Paper: PMC10902576
